Paper: PMC9194602
Source: Rummagene, which extracts columns of genes from supplementary tables. Genes are given as human symbols even where the study used another organism, and not in the table's order.

Column: CLT2-12-e12167-s001.docx-3-Marker
Caption: A total of **1**  Supplementary Information 1  Click here for additional data file
Genes (20): ADGRE2, CCR2, CD14, CD19, CD33, CD34, CD36, CD5, CLEC4C, CXCL8, FCER1A, IL10, IL13, IL3RA, IL6, NCAM1, PTPRC, SELL, THBD, TLR2
